Paper: PMC9640600 (part 1 of 6)
Source: Rummagene, which extracts columns of genes from supplementary tables. Genes are given as human symbols even where the study used another organism, and not in the table's order.

Column: 42003_2022_4169_MOESM9_ESM.xlsx-Overlap_ECFC_Adeno_Normox-162_common_elements_in_Adeno_EC_and_ECFC_EC
Caption: Normoxic PAH ECFCs with BMPR2 mutations showed 10**6**  Supplementary Data 6
Genes (159): LRRC32 HMGA1 PDGFB RAC2 HSP90AA1 RALA CAVIN1 MLLT1 NIPSNAP1 TRIM5 TOP1MT CENPV TST DYSF SOX12 RAB29 MDM2 AARS1 LMNA RRM2B NOG HGH1 GRB14 SPOCK1 NT5E WASF1 ERCC2 ANXA11 EVA1A RPL3 EDIL3 KIF1C HDAC7 NOP53 BCAM TACC3 MLLT11 SH3TC1 RPL12 NAAA CAVIN2 DNAJB4 NAP1L5 MYOF NRGN LIPG TOP2B RPS2 CHD4 SEPTIN9 CDC25A LSM8 SSBP2 LDLRAP1 PARD3 PITRM1 F2RL3 CAV1 EPHB4 FLNC KLF2 HOMER1 OSGIN2 FRMD4A FZD4 PHLDA3 NHERF2 GALNT7 SKIC2 ELOF1 BCL2L1 DMAP1 GRB10 TNIK ARAP1 GNL3L CPT1A TXNRD2 TMEM65 ABLIM3 APLN SDC4 BMPR2 SQLE PDLIM3 ABI3 GBGT1 MAVS RPS6 BCAR1 TRIM8 EVI5L HMOX1 SIPA1 RASIP1 KLHL5 ZNF468 ECI2 PABPC1 NFIB TMEM200A NMT1 ZBTB7B DIPK1B ABCC4 AP2A1 FLI1 TBL3 DDAH1 FEN1 KLF9 IPPK ALDH9A1 ADAMTS1 ISYNA1 SMC2 TMEM87B NACC2 PTP4A2 ZNF652 DPYSL3 NUP133 FGD5 SLC48A1 KPNA2 PFN2 TRIM22 FDFT1 MED16 SLC47A1 THEMIS2 TNFRSF1A RPIA ENKUR YBX3 PTX3 CSF1 AHNAK2 TLN1 STIM1 IFIT2 TRIP6 NOX4 MAP4K4 DKK2 PTPN4 NBEAL1 DYM TECPR1 CSNK2A2 METAP2 L3HYPDH HEY2 MICALL1 KNOP1 CD14 NXPE3 IRF6 JAG1

Column: 42003_2022_4169_MOESM9_ESM.xlsx-ECFC_EC_Normox-1065_genes_total; 42003_2022_4169_MOESM10_ESM.xlsx-ECFC_-_BMPR2_mutants_Normox-SYMBOL
Caption: Normoxic PAH ECFCs with BMPR2 mutations showed 10**6**  Supplementary Data 6
Genes (996): PRPF6 PTGR3 IFT27 DCAF4 CSNK2A2 FBXL19 PPM1G GAK IFIT2 SP100 EXOC4 SNX24 CENPV CCDC22 GEN1 NFIB ATL1 NNT FAH EGFL7 NEDD4 MOV10 RNF144B PSMB10 ZNF282 TBL3 ZNF500 TIAL1 HDAC7 CDC25B ESM1 ARHGAP12 RBM25 NFIC SAMSN1 MAP7D3 LOXL1 RPL27A EDIL3 GNL3L CHIC2 CARD16 GGT5 HMGN2 LIPG TAP1 AGFG2 APOBEC3C NOG FLI1 RNF19B GULP1 COL6A2 ECI2 CTSB SOX12 ENKUR TOE1 ULK3 ARL6 DKK2 ZNF317 PTGS1 TGFBR3 POLR2M DNAJB4 ELP1 TAP2 EIF4G1 ARHGEF17 HEXIM2 SREK1 PIGL C20orf204 RPL22L1 TCF25 S1PR3 TBC1D1 RAN LRFN4 CCDC188 HMGA1 TMEM106C FZD5 PALM2AKAP2 SLC12A9 NPAS2 MAVS GAPDH ETFBKMT NELFE PRR5L ZNF438 FRMD4A PACC1 HSD17B14 SULT1A3 ACER2 PTDSS2 PDGFB ACSF3 NPEPL1 FSIP2 ZNF736 HES1 ZNF415 AGMO MX1 FADS2 CNTROB MEIS2 SSBP4 EIF3C GRB14 AMFR DNASE1L3 ANPEP COL13A1 PTEN FYCO1 REPS1 RABEP2 GPR37 MT1M OSGIN2 GALNT6 PSMB8 PIK3CG SLC12A7 C17orf58 ODF2L NES GCKR IGFBP6 THEMIS2 CYP51A1 TOM1L1 PSD3 DCAF8 CREB5 ATIC PROB1 ISOC2 KCND1 GEMIN4 RRP1 CADPS2 CXCL1 NLRC3 FTL HENMT1 TPM2 NMT1 EZR CHTF8 TOMM7 BORCS5 RPL4 ZNF431 BTN3A2 RPS3 ADAM19 AHCY CLEC3B TMEM237 OR4F17 ADAMTS1 F2RL1 AXL MYL6B EFNB1 MROH1 DUSP7 MSH6 ANP32E ETS2 IPO4 CHD4 TARS2 TKT TECPR1 LRRC36 PTPN4 ABCC4 ERCC2 B3GNT9 RNASEH2A CCDC91 FAM131A CHSY3 DNAAF4 TRIM22 MLLT11 CLNS1A MICAL1 TEAD4 PTPA ZFYVE9 BMAL2 ABCC10 TUSC3 TP53I11 KCTD2 ZNG1A ERGIC1 NACC2 PCSK5 PRMT7 C6orf141 NBAS SLC48A1 MXRA8 TSPAN5 COTL1 PNPO ACTR6 ALDH4A1 NCOR2 RIPK3 MR1 NUP133 SLC9A7 SCRIB PTPRS ZBTB7B RSF1 SCARB1 PARP12 TMEM87B CBX6 TIMP3 MAP2K7 TSPAN13 ADISSP FLNC CCDC69 ZNF772 PTP4A2 MRPL11 LRRC32 C1orf54 DOK5 TTC12 KLHL5 HNRNPA1L3 PIGP CEBPB ULK4 PALM TLE3 TXLNA PSME4 HTR1D IFIT1 ASB3 FUT8 RFLNB CTU2 UBR4 WRAP73 RAPGEF3 LTA4H ZC3H11D SMAGP METTL26 ZNF468 PRTFDC1 POP7 ANP32B BCL2L1 PLAT ZXDB AIG1 TNIK FGFR3 ANO10 ESF1 EHBP1 TUFT1 APOL2 KLF2 SEMA3A SYTL3 NF2 MTCH2 MMRN1 CENPQ CETP MCC KCNK6 UCP2 DDR2 NT5C ARAP1 KNOP1 TMEM65 KPNA2 RFT1 EIF5B ZNF793 PLEKHF1 SLC35E4 RPS6 GSTZ1 LY6E ZNF416 PRKG1 SKIC2 FDFT1 SLC25A3 KATNA1 GPRIN3 SPOCK1 PPIG REXO4 MIER1 HGH1 TXNRD2 ADIRF ASS1 PRPH2 FKBP10 LYRM1 AARS1 VIPR1 DPP4 PURA ZNF652 TMEM212 ANO2 JAG1 ZP3 DIAPH1 PDGFC TRIM5 PRRT3 SUSD1 NLE1 HOXB7 CCT6A AMOT CCNF APOBEC3G ASB8 AFDN LSM8 G6PD TRIM8 ATP13A2 SORBS1 EVA1A TTC27 ALPK1 PPP1R16A UBE2L6 THUMPD3 SLC40A1 FBLN7 ZNF181 GPC1 GBX2 TSC22D1 RANGAP1 PITRM1 ERBB2 SDC4 ANKS6 GTPBP6 EDA2R RNH1 NEIL2 ITPRIP NBEAL1 NR2F1 STIM1 IGFBP3 HFE TRAPPC9 TNFSF18 KLF4 RAB29 TRIM44 RPS6KA6 KRT18 ZBTB17 RABL6 MT1G HEBP1 SIAE OSBPL3 TBC1D2 HOXA11 RNF169 C3orf70 COLEC12 FHL1 BCOR WARS2 SLC47A1 RPUSD1 DIPK1B DGKZ CSNK1A1 VPS51 LRP3 MYL5 MTDH LGALS3BP AEN GCNT2 LRP4 PHLDB2 IMP4 S100A3 RAD50 TOP1MT MLLT1 SYNGAP1 PFN2 RPS6KB2 HLA-E MEPCE GPI SBF1 COQ8A RETREG3 KLF9 WDPCP ITPR3 CD14 MRPL35 MTMR12 PHYKPL SHISA9 VPS18 SART3 MAPK11 SLC27A3 SND1 USP1 EEF1AKMT3 CA12 ARHGAP25 TMCO4 EGFR IGF2BP2 EXOC6B POMK GTF2IRD1 AGBL5 SNX30 NRDE2 COL12A1 FEN1 RAC2 PRKCH PRADC1 EPB41 TMT1A GALNT7 BCAR1 CSF1 DSN1 TRIM56 SLIT2 HSP90AA1 ANKRD12 THOC5 GBP2 MICALL1 CALML4 IPPK AP3D1 LBH ADGRE5 SAMD12 CHLSN ORC4 ZNF564 CRACR2B ECHDC3 BOP1 HMOX1 ARHGAP6 STK32C VAV2 ICAM2 ZNF490 FCSK FLII HSPB6 TNFAIP2 DHCR24 LIMS2 PSME2 TMEM200A FAM174B NFKBIE CCAR1 WDR25 KAZN FLNA TACSTD2 NOP14 ENTPD6 GPATCH3 SREBF2 GPRC5B MFNG PRR7 MRPL38 DTL DMAP1 TATDN2 TOP1 PCDHB5 RBM10 ATP9B LRP5 TNIP1 INTS1 PABPC1 RSAD1 EPHB4 EBP TACC2 SULT1A1 THAP7 IMPDH2 EXOSC4 LRRC8D POFUT4 BMPR2 SOX4 CLDN11 DCUN1D4 LENG9 BCL2 SLC12A2 SLX9 ODC1 C2CD2 EEF2 TAPBP RPL12 NVL KIAA0930 CBR3 CDKN2C BAG2 CARD10 NFE2L3 CD24 EPHB2 MALT1 CTSK NBPF14 ZFP64 IRF6 FLOT2 ADAMTS12 NFATC2 PLEKHO2 EIF2B4 TNFRSF1A TGM2 GPATCH4 TAOK3 DDAH1 COPG2 TASOR CFAP54 TIPE1 FOXP1 CXCL11 TIGD1 SYS1 C1RL TST EPHX1 GAB1 ANXA11 FNDC4 AFTPH WNK4 INPP5A ZNF232 LDLRAP1 A1BG BRD9 ADGRG6 PDLIM3 MAP3K8 HEY2 RPIA CEP131 MBD2 USP18 PLK2 MORC4 XPNPEP3 SSBP2 WASF1 BLOC1S6 C1orf198 CALM3 NQO1 MILR1 TRIP6 CAVIN1 NMNAT3 RNF125 PPIF RPL3 RRM2B SNX5 KIAA1328 PLA2G4A DEAF1 CDCA5 FGD6 ERCC1 VWCE SIGIRR RSRP1 RXRA ABLIM3 CORO1C PCM1 ECHDC2 CGNL1 LRPPRC CCDC25 EVI5L L3HYPDH ARL4C GTF2F1 NEDD9 TMEM156 ALDH9A1 EEA1 ASAH1 SLX1A KCNN4 GRK3 METTL22 DOK3 GOLPH3L SYT14 NUP43 SEMA3F DAPK1 COL18A1 CAV1 CTDSPL MAMLD1 PLGRKT RPUSD4 DYM SRPK2 ZNF331 TRIM7 RALA TSHZ1 TCF19 PLEKHG4 CTU1 DHRS3 TMEM44 CPT1A CCDC66 RASIP1 ELAPOR2 FGF2 POLR3G TNFRSF6B LMNA THOP1 ISYNA1 C1QTNF6 TRIM25 P2RX7 PUS3 DROSHA PARD3 PLCB3 NAAA GSTM3 GET4 FCHO1 PHLDA3 COL6A1 ABCC9 PTGR1 ABI3 PHYHIP FAM111A IPO5 MPP1 FBXO2 PEX26 MCM5 CCNG1 GSDMD PLTP CRLF1 PCDHGB6 GGT7 PER3 FGD5 MAP4K4 MAPK12 PAQR4 IFT57 TOP2B SPNS2 MSH3 TAF3 NOP53 NRGN EHBP1L1 MOB3A SACK1G DDX49 KLHDC8B MARCHF2 RNF168 DYNC2I2 DNAJB5 ZGRF1 FAM110B CUL4B AMDHD2 EPRS1 SQOR TIMP1 PLA2R1 AP2A1 NXPE3 TCAF2 ARHGAP23 TBC1D24 EHD1 NUP155 FZD4 FBLN2 DTNA CTSS TSPYL1 LPIN1 CHERP ANKRD33B SLC15A3 SMC2 MTHFS ALDH3A2 SH3TC1 HSPD1 PHF19 CINP TSPAN4 IL17RC RIN1 ACP5 ITGA3 EXOC3 SQLE CAMKK1 ME3 TRIM24 CNP GBGT1 NOTCH2NLA MEST RAB34 LRRC42 RPS2 DAPK2 NR2F2 GFER CAMK1 ZMAT3 EPM2A FAM53B ARHGAP28 MRPS16 GDF7 TCF15 MFAP2 MVK CHD1L TIMM9 APOL6 RELB RAB11FIP5 NAP1L5 JARID2 NET1 CYBA PRTG COX15 ISOC1 KBTBD11 METAP2 RECQL5 SLC9A8 FBN2 ELOF1 TBC1D32 MED16 MAGED4B ALDH1A2 STMN3 EPS15L1 RAB13 ARHGAP10 DMAC1 ZNF606 KDM1A SERPIND1 MRPS6 APOL3 ACADS ANKRD26 METTL16 CC2D1A EPHB1 ISG20 NME3 HOXD1 ANKRD55 STRIP2 FDXR CIZ1 CCDC24 LETM1 FLYWCH1 CD99L2 MDM2 ZNF219 APLN PDLIM1 PPP1R12C GRB10 GPR173 OPHN1 FGGY RBM24 HMBOX1 ACOX3 RDH10 ARHGAP20 SARM1 PTX3 NRG1 NOP9 AP3M2 PLEKHA6 GADL1 MORC2 ECSIT GSE1 PYGL YBX3 COL4A6 ATRX MAP2K3 ZNF66 FST HHIPL1 NUPR1 PLAC9 CHP1 RCN1 NIPSNAP1 PUS7L SEPTIN9 RAB33B CWF19L2 MSMO1 RFTN1 NT5E TCF3 PTMA PCDH10 MYOF FOXRED1 TMEM171 FMNL2 PLD6 DPYSL3 TPRN RPE KSR2 FBXW7 ZCCHC2 GCA ITGB8 FBXO44 ENTREP3 TOR4A PPM1F TPCN1 LPCAT1 PSMB9 SMARCA4 CHEK2 LLGL1 QPCT CRTAC1 MRE11 RUVBL2 MRAS RIMKLB ZCCHC24 TNFRSF14 PCDHGB5 ZNF277 SERGEF ZNF598 KIF1C MAST3 ABCB1 LXN HOMER1 AVEN FKBP11 OSBPL2 FOXF1 TLN1 PKN1 SIPA1 TRIM37 PCNX3 MAPRE3 ASCC3 ABTB2 IRF2BPL CEMIP2 ZNF791 CRAT GIT1 GPX3 F2RL3 ARL4D CD47 DENND1A RAI1 MAOA TMOD1 ALX1 ARMC5 AHNAK2 PNPLA6 FARS2 SDC1 NHERF2 WDR73 UBQLN4 INKA2 TRAF7 CLMB CDC25A TWIST2 PNMA2 DYSF DNAJB12 ZNF467 HIC1 OGFR UFSP2 TBC1D8B ME1 SORD NOX4 APOL1 WDR53 YIPF2 SEMA4B PRKAR2B BCAM MAP2K2 DDX54 INSIG1 EFNB3 BIN1 TBCD GABARAPL1 ABCA3 IGF2 PIP4K2C IFI35 ELP2 CAVIN2 CXCR4 TACC3

Column: 42003_2022_4169_MOESM9_ESM.xlsx-Adeno_EC_Normox-1828_genes_total; 42003_2022_4169_MOESM7_ESM.xlsx-EC_-_BMPR2_knockdown_in_Normox-SYMBOL
Caption: Normoxic PAH ECFCs with BMPR2 mutations showed 10**6**  Supplementary Data 6
Genes (1769): CHN1 L3MBTL3 TSPAN15 ZDHHC18 SPMIP4 ARMCX2 PREB CSTB RPIA CAP1 STXBP2 TNFRSF1A MAP2 MARVELD1 RABEPK KCTD21 C5orf15 FHOD1 FANCI MYO18A CFL2 TSC22D2 GNG5 BAK1 CXCL16 ARFGEF2 DMC1 IGBP1 WASF1 CSRP1 ORC6 C1QL1 MOSPD3 PARVA ZNF322 LASP1 MCM7 DBNDD2 ZNF622 NNMT RASL10B GEMIN5 PLXNA2 CPT2 ADAMTS6 MAX RAB31 VEPH1 NRSN2 DKK1 RRM2 RHOC VPS13D NIPA1 UGT8 TAMM41 PI4K2B ZMPSTE24 RASGRF2 DNAJC10 BSDC1 LRP10 ZNF560 MAGED1 RAB28 CENPK NAP1L1 YBX3 SNTB2 MAP4 PTPN12 TMEM116 NCEH1 PPP3CB SHC1 HLA-C E4F1 TBC1D15 NACC2 CNBP KRAS ATP2B4 SEPTIN6 CCND1 GLT8D1 CAPRIN2 PMM1 ITGB3 MMGT1 PIK3C2A POLD4 ABCD4 CYB561 GAL ACTR3B YRDC FAU PCLAF DNAJC30 EPB41L4A AJUBA NENF TAB2 KCTD12 NFRKB TMEM179B SEH1L SDHA ERVMER34-1 BTBD1 PPP2R2A EPHB4 SLC6A6 SF3A2 CD34 PRMT2 STC2 LSM14A DDX39B ITGA2 NDUFA10 EXOC2 RPS5 EIF4A1 NUCB1 SAFB2 HSP90AB1 SLC45A3 PFN2 EIF1AX ZNF706 EIF3A ANXA11 TRIM38 ITGA10 RIN3 TBC1D19 NLRP1 ATP8B2 TXNDC9 BOK TBC1D4 GCLM GRPEL1 NOX4 NRCAM ZNF652 FLNC PNMA1 VKORC1L1 NAGK CHST1 SPART TPT1 GINS4 PSME3 CELF2 DTWD2 TRIM8 AGO1 RFX1 ACAA2 CARD6 SH3TC1 PARP15 TMEM100 CMSS1 ALKBH2 LOX CALU UBE2J1 H2BC12 FDPS NAV3 FRMPD1 LMBRD1 PTGER4 SNRPF ARRB2 ARPC1A LUC7L3 GPR83 SH2B3 TGOLN2 TRAK1 SPCS1 SCML1 SORBS2 PIEZO2 CFLAR RTL6 DDAH1 PABPC1 UAP1 PJA2 SLC19A1 S1PR1 PIGT TLN1 USP22 GRB10 KIAA1143 SLC52A2 GNL3L TECR MYBL2 CORO7-PAM16 STN1 SKIC8 KDELR3 RHOBTB2 SGPP1 FANCF ECM1 TRADD PPIP5K2 RANBP1 ARHGEF37 PTCD2 TMEM200C MICAL2 TBX18 FUNDC2 TMEM203 DBNL ARMCX3 RBL2 SRRT TMEM14B AP5B1 INPP5D ENTPD7 ATF4 SHISA5 XPC APEH MAP4K4 STAU2 PSMC3IP PCYT2 CERK MYOM3 DNAJB6 PTPN14 ENKUR NEB MDM2 MTRF1 ANXA6 PDE7A RBM18 E2F1 CPT1A MARK4 ACP6 DTD2 CLN8 ZDHHC21 STARD4 UBB EFCAB14 TMEM158 IL12A TMBIM4 MED16 C11orf68 BMX UBE4B VASH1 TM4SF1 TMIGD3 SCAF4 ENY2 TUT4 FRMD5 APOE ZFYVE28 TXNDC15 PIGH BAG1 GCNT1 PCGF1 SLC35F6 TJP2 ITGA5 PTPRJ DOCK11 NABP2 PTPN4 UQCC1 CNN2 HSPH1 PRNP THBS1 ICAM1 TSPAN9 TRMT1 VOPP1 SERPINB6 SLC4A2 UFL1 DGCR8 USP6NL RRAD ZNF836 TPRKB RNPEPL1 WDR12 BLOC1S4 SUPT3H DAB2 DIAPH3 SFXN3 TCEAL9 KPNA2 TGFBR2 RRM2B PARS2 DYNC1I2 PRKACB KIZ RAB29 OSER1 HOMER2 SOX17 UNC45A IDH1 YAF2 STX4 TAGLN SSBP2 NAAA ULBP2 TSPAN14 IL13RA1 NIBAN2 DPY19L1 F2R GNG4 SMIM10L1 JDP2 IFNAR1 TEK PAGR1 FXR1 CDC42BPB VPS13C ORC1 KLHL4 HOXB4 RPS20 ZFYVE21 CAV1 XKR8 GALNT16 TGFB1I1 INAFM2 TRAF3 MAP3K6 EIF3D DNAJC1 MBOAT2 SPRYD3 SNRPB SLITRK4 GCNA NBEAL1 SMYD3 ACTR10 ART4 BCAM EVI5 UXT FDFT1 UBE2C DKK2 IKBKE PSTPIP2 NAV1 SLC1A1 FKBP1A UBXN4 PDLIM3 PMEPA1 NRP1 PICALM PLCL1 USE1 SNX4 MIMS2 FZD4 PLPP4 NPHP4 KIF1C DYM HERC5 INPP4A PCGF2 OSGIN2 ITGA6 DHH ABCC4 C2CD3 BTG2 SLC27A4 CHST14 HSP90AA1 TPM1 ZNRF1 B4GALT6 ECI2 ADCY6 EXT1 IRF3 ENDOD1 NUDCD2 ATM ARL6IP5 NKAIN1 CALHM5 CLK2 FUCA2 KDM4A MLLT1 CMIP IGF2BP3 MTFR1L GET1 ARHGAP31 PHKA1 MMP16 CREB1 CNTN3 PODXL ADIPOR2 AAK1 POLR3GL PDIA5 DPYSL3 PLA2G12A ALYREF PEDS1 RAI2 ARAP3 RDH11 ARLN CERS5 UNG UBR7 KLF10 ATMIN XRCC6 FERMT3 PCTP EIF3F KLF2 NOS3 KANSL1L ZNF48 CNOT4 NCSTN CDK8 TPRG1L RPS6 HMGB1 KDM4B SLC16A3 MMP2 SLC25A46 USF1 RAP1B IBTK LEPROTL1 AFMID NPR2 POLM SIL1 TBCEL TACC3 PTPRB TRIM5 BRD7 SNX8 MDFI SH3KBP1 IL17RB FZD8 ZFP90 POMT1 SMAP2 LYL1 EPGN VSTM4 ARHGEF19 DCHS1 CENPV YTHDC1 ARMCX6 ATP8B1 TK1 ADGRL2 PLEKHG5 RPS10 MPRIP ZSWIM9 JAG1 AP2M1 SCYL1 PSMG4 CEP170 GABBR2 JPT1 TAOK1 LMLN IRGQ C14orf132 NFATC4 SLC35E2B RPL12 ERV3-1 TBCCD1 OSTF1 HTR1B MACROH2A1 SBF2 ISYNA1 RAB3B TP53BP1 ID1 FAF1 CAMTA2 TCEAL8 MKNK2 OSBPL9 GNG12 MARCKSL1 AFAP1L1 CCT2 SMIM12 BCL9L TRPV2 PTP4A2 DENND3 HDDC3 SLFN5 RAD51AP1 SLC66A1 LTAP1 CCDC71L HLA-A GPHN SYNRG ARHGAP24 NECTIN3 MGLL MYG1 ABHD4 MAPK7 RAB14 CHMP7 TOP1MT LFNG BTN1A1 YWHAZ SEC14L1 DNAJC5 LMNA GIMAP6 NAA15 NOL4L RASA3 ZDHHC2 MTURN PDGFB GIPC1 NAA50 KCTD20 SQLE TF CDYL2 ITGB5 TM6SF1 MAP7D1 LSM4 DRG2 RBPMS FLT1 LRRC34 EVI5L PTX3 SF3B6 DCAF12 VPS13B CDCP1 HARS2 PLXNA4 ANKMY1 LAMB1 APAF1 FRMD4A LIMS3 ZBED6 EFR3A ITGB1 GYS1 TIRAP SPINT1 SNX16 GMNN RPS15A TTC5 STXBP5 RFXANK RPF1 ARF4 APPBP2 FEN1 LPCAT2 RAB6A TRIM27 JMJD4 RNF187 SLC39A14 NUDT12 DMAP1 MTUS1 METTL21A SSRP1 MAVS TM9SF3 ALDH1L2 MTERF1 COG7 GATAD1 COG5 ABCB6 EXOC5 SCX JKAMP TMEM14C POR RET TCP1 NEFH CAPN7 HK1 ITSN2 STK16 CYP2U1 ADAM10 LRRC32 USP28 BMP6 BCAR1 DUT JCAD UBC EXOSC10 EIF2AK4 RPS24 GUSB RBM34 PPP1R12B IRF1 IL21R SEL1L3 PEAR1 TMEM184B PAQR8 PTTG1 EMP1 NPIPB2 FBXO9 RBM38 NAB2 TOP2B GIMAP4 TRIP6 BTF3 CDC25A PSENEN NEK6 ALKBH6 ADAMTS1 SCRN1 SLC35A1 CREB3 HEATR5B F2RL3 ELK3 CKS1B EML1 JUP MYLK3 GTF3C2 POLR3F SERINC2 YWHAE LACTB CDH4 SMUG1 GNG11 TMEM154 SMCO2 FAM20C JRKL ANXA7 ILK ZRANB2 FOXRED2 ZBTB42 ANKS4B ARHGEF28 PTPRA ELN SOD2 GTPBP2 FADS1 DYNLL1 AMIGO2 SLC48A1 ARRDC1 PCDH7 LIX1L SLC38A2 GPR4 NAGPA CALHM2 SOX18 RNASE1 LRIG3 FLNB EXOSC8 RIOK1 SLC35A5 CD14 TMEM147 DDB1 NOB1 WFS1 ZYG11B DAZAP2 B2M ARF3 ZNF185 IFIH1 COPS3 TP53INP2 CPSF2 LRSAM1 RRAS CSMD1 ROCK2 TMEFF1 HSPA2 SERINC5 KLHL9 NUP133 LYPD1 NARF HMGN3 RAB40C LRRC45 LMAN1 ENC1 PDGFA C1orf52 RHOBTB3 NHSL1 DGLUCY TMEM65 SLC2A3 ITPR2 TIPRL PIGM CENPO FAT4 PET100 PTGFRN HRK INTS3 CCDC116 GLRX DNTTIP1 ASAP2 PWP1 RPS6KA4 PIP5K1C TSNAX STAT1 PEX10 CLIC4 THEMIS2 IL33R ERG ITGB3BP WDR13 CD58 EHD2 TBC1D10A EPN2 ELOVL1 ATOSB VPS39 PTER CPSF4 ACTN1 HDAC8 RPGR BET1 TBCA NDUFC1 AP2A1 MTAP BRI3 ERLIN1 EIF1 UBE2N RAI14 FAM81A SRSF1 DIAPH2 SKIC2 LPXN TMEM161A TTLL1 RIPOR1 RHOB NTN4 B4GALNT4 INPPL1 CLIC1 SIDT2 IL1R1 GALNT10 CHCHD3 EEF1G ABCF3 MALL SLC38A10 ADD1 IGFBP2 RPL3 KNOP1 NDUFA12 KAT7 SMAD7 SEPTIN9 NFIB TM9SF1 YTHDF2 PKIG LSM10 SLC12A4 HERC3 KDM1B PPP2R5D TBL3 DGKA SS18 SRD5A3 TMEM250 TMED2 FAAP100 ESS2 TXNDC11 CALD1 CAVIN2 CTNS SAMD9 SLC30A9 CCNYL1 STX2 CAVIN3 SFT2D3 HAPLN3 SLC1A3 SOS1 DYSF ZBTB7B TEDC1 EDN1 NXPE3 TMEM87B CHST3 RPS17 IFIT3 TNS1 PSMD14 SLC2A6 SOX12 NPR1 PARD3 DNAJB4 MAML3 BIRC5 ECSCR ZNF516 GJA5 CDKN1A FLOT1 IPPK UBE2D2 RECK CHD4 PRSS23 ABI3 CUL3 HOMER1 FANCC LDLRAP1 IGF1R CCDC85B C5AR1 CNOT11 CHCHD2 BSG EIF3L BNIP3 RPS2 CRYZ PMP22 TUBB6 HNRNPUL2 TMEM64 AP1AR TCIM TSKU PLOD2 NDRG1 GPR153 RPS15 TNFAIP1 HERC4 MAP1A TMEM201 ITPRIPL2 VPS37B FGD5 RFC3 MRPL45 PGF THBD TGFB1 MLLT11 N4BP2 GOLGA5 TXNDC5 CCN1 TADA3 DBN1 CDH11 SLC25A13 PAPSS2 SPTBN1 ADAMTS9 SIPA1 MYRIP ROBO4 CD320 CCN2 RAPGEF2 SPAST PLEKHA1 RND1 ITPKA RPL26 ANKRD1 GOLGA2 METAP2 PTPN9 LSM7 SLC27A2 NFE2L2 PRKAR2A APPL2 SLC25A24 ITSN1 MCM2 PDE3A DHX32 YWHAG DIPK1B ALG6 NLN EBNA1BP2 GPRC5A SNCA SLC39A6 DLAT MTRES1 KIF4A SRXN1 ROBO3 SAMD9L CD59 TPX2 AURKB UBE2B ALDH1A3 FADD MON2 ATP6V0E1 ADAM9 RASIP1 ATR TNKS2 H1-0 C15orf40 ACTR2 CDH5 AHRR NUDT16 KLHL5 DLG1 ARFGAP1 KHNYN RAB12 BCL3 EIF4B RPLP2 PLXNB2 ZNF268 SPOCK1 COL4A1 PHLDB1 PRDX4 EIF2A EXOSC5 WWC1 TPTEP2-CSNK1E PDCD6 ANGPTL4 DST MAPK1 TMOD2 C8orf58 RAB3GAP2 FLVCR1 CDC45 SMAD6 WASHC5 RGS4 ZNF699 ZBTB4 TRIM16 CLEC14A STARD8 CARNMT1 EFHD2 BMP2 NUDT22 H6PD MRRF CDCA2 JAK1 ILF2 TRMT1L EXOC1 ZFYVE26 ARHGAP18 CKAP4 PA2G4 GAS6 TECPR1 GIMAP8 GANC ZNF777 EPS8L1 ALDH3B1 PARPBP DPP7 UPF3B ARHGEF1 CAPN5 AAR2 PTPRG PLCXD1 KLF13 ASPH TRAPPC8 CXCL12 DVL3 CTC1 PRDM15 KCNH3 S100A10 DAG1 NMB EI24 STK38 ELOVL4 MKLN1 BLVRB ZSWIM5 CDH2 PIK3CB HGH1 DCAF6 CETN2 PPP1R15A WSB2 FBL PHF20L1 DDX17 HMOX1 HNRNPC RPS9 LRP11 PCNX4 EDIL3 PALS1 TBX1 CEP120 EVA1A LEPROT MVP COMMD6 MMP24 HOXA2 TIPE3 ZBTB38 RHOJ RNF149 VPS54 CCNB1IP1 SLC61A1 RTN4 GNAL CROT NIPSNAP1 RPL17-C18orf32 NMRK1 OR2L2 ZNF200 KRT7 SLFN12 DCBLD1 SH3PXD2B COL2A1 SF3B4 MICALL1 AARS1 CHURC1 RPL24 MFSD2A HDAC7 COCH RPF2 CCDC50 TMEM230 RWDD2A TMBIM1 TMEM222 SLC71A2 TMEM200A ADGRL4 ATOH8 PARP4 SCFD2 RNF213 NOG KLF6 PCDH1 MACF1 TNFRSF21 AIFM1 ABLIM3 ZSCAN31 ASB7 NME2 NHERF2 HJURP STX6 CSK DBT NADSYN1 PITRM1 CRIP1 CENPH PDE8A RACK1 NGDN EGLN2 SMAD9 RAC2 CMTM8 UTP4 HNRNPA0 FERMT1 PNPLA8 SERPINB8 PRDX3 MARCHF4 DDHD1 IFNAR2 LSM8 SH2D3C ERCC2 TYMS BAG3 RSAD2 SLC39A13 MRPL9 CSF2RB TSPAN18 FAM114A1 CIART POLE4 KLHL6 SEC24D ARHGAP45 TMEM263 OLA1 HEATR3 HNRNPF FRMD4B PYURF CPPED1 CEP68 TTYH3 UBE2I HECTD3 CRACD LAMP3 SMIM29 POLH NDUFC2 SLC30A1 SYNJ2BP VPS25 APLN U2AF1 ZNF280D CLTC NIPSNAP3A IMPACT AHNAK2 BCL2L1 NRGN DYNC1LI2 SETD7 KLF3 ARRB1 NMT1 AFAP1 ATE1 DNAL1 LRRFIP1 OSTM1 LIPG GTF3C5 TIMMDC1 SHROOM4 MYOF RNF14 ANTXR1 NOP58 BMPR2 ERG28 FOSL2 UNK TCTA POLD1 CEMIP ADCY4 ZNF84 PLP2 U2AF1L4 TRIM26 CD93 KHSRP TRAK2 DHX9 DYNC1H1 DBI LAMA5 ASPRV1 CS COQ9 SH3BGRL RNF34 CHMP6 COPG1 TWF2 SH3RF3 ANKRD50 EFNB2 ZNF468 SWAP70 SEC23A EIF3E TOMM6 HBA2 SLC33A1 TAOK2 EPS15 MPI GORASP1 SLFN11 SULT1C2 CTTN MARCKS HSPA6 PTGR2 ST8SIA4 ITGAV HHIP NACAD PRPS1 CASP6 AP3S1 EFCAB12 FAM171A1 IQCJ-SCHIP1 SKAP2 GTPBP4 AHNAK HOMEZ DNAJC13 PRUNE2 OSGIN1 PIP4K2B WWC3 MGAT4B WDFY1 ARHGAP29 RMDN1 PDCD1LG2 GBA2 HRAS TPM3 RAMP2 TMEM127 ATP11A NEK1 TRIM47 WBP1L CPNE5 CTPS2 CRIP2 RPS19 SASH1 FBH1 CAB39 EWSR1 RAB43 FHL3 SSR1 B9D1 TXNRD1 NDUFS2 CYBC1 MLLT3 IL6ST HLA-F GRK5 DEXI PDE1C IFI30 CACNA2D1 UBE4A CREB3L2 GLCE TNFSF4 DCTN5 ARFGEF1 PNRC2 PPT1 BTG3 NME7 SMPD1 CEP15 NUF2 RPL30 RMND5B SLC35D2 ARHGEF15 NSMCE4A GBGT1 PRPF8 RUSC2 CALCRL RPL18 DTX3 TMEM234 DCP1B RPL41 SPRY2 STING1 SNRNP70 RALGAPB SEPTIN11 PRKAR1A NEU3 MTFMT CAV2 GALNT2 IL15RA CPTP STMP1 AQP3 TIAM1 ACOT11 RPS4X SLC10A3 ARPC5 TPM4 FURIN CTDSP1 ASF1A AKAP11 STIM1 MAP1LC3A CHPF2 HABP4 LYPLA1 MON1B ZC3H15 ACSL4 SIN3B CIP2A GALNT7 CYP1A1 AKR1C3 PHLDA3 BTK ARAP1 ITPR1 USP46 EID1 IRAK1 TENT4B SFXN2 SHISA2 ELOF1 TRAM2 RCL1 CRIM1 DOLK ABRACL RBMS1 FOXC2 SDHC SMC2 AATF KLF9 OSTC EDEM1 MYCT1 ZWINT NCKAP1 AP1S1 EXOC3L1 IL4R CLCN3 TXNRD2 C8orf82 NCOA1 AP1M1 VPS33A RAB32 BLTP1 ABHD2 ATP6V1A NYNRIN BAX PCBP2 SRSF11 RHBDF1 HLA-B PREX1 RPL35 MATR3 RAD23A SLC38A3 TWSG1 LIMK2 TRNP1 SERPINE2 LENG8 DSTN SLC35A3 FSTL1 DDX60 ERLEC1 NT5E PRDM6 CAMLG COX20 DNAJB1 SNX17 SEC23IP BUD23 SLC35G2 HMGCL YBX1 LMAN2L L3HYPDH SLC22A5 MAPK14 MMRN2 NIP7 CNTNAP1 MCL1 SYNJ2 TST ATG9A HERC6 BTBD19 ALDH9A1 ARL1 TMEM167B ENG SLC9B2 SAE1 RAPGEF5 RPLP0 ZNF75D TSPAN17 STOM GGH GALNT1 PMAIP1 PALMD MAN2B1 NRAS STXBP3 JPH1 INTS5 SET PIAS3 ALDH1A1 IFIT2 HLTF MSANTD3 ZNF653 SPTLC2 IL17RA RNF121 VASP ERBIN GNG10 PANK4 INSYN2B ARID2 BBS7 GAA ACVRL1 VPS4B HSPA8 GPX8 AP3B1 TRA2B NACA MAPK6 DCUN1D2 TOX WDR37 DERL1 NAP1L5 JSRP1 GZF1 NOVA2 SNAP47 RELN PDHB BLOC1S3 HDGFL3 DOK4 EIF4H EXOC7 PCMTD1 NUDT18 ELMO2 ZNF480 RALA COL5A1 MBTPS2 SLC7A11 ARL10 CTSO LSM3 MKRN1 DNAAF9 CDKN2A CCDC59 IL6R ABHD16A DDIT4 USO1 SUN2 SHROOM3 ZFP91 CCPG1 RRBP1 PIK3C2B ACOT13 LAT2 PDLIM7 TTL IARS2 ARPC2 NOP53 CCDC9B TSPAN31 PET117 LRRC4 RAB11A SLC30A5 TAX1BP3 SMARCD3 SLC26A2 LYAR AKT3 TMEM33 NRN1 HGSNAT ALCAM GCSH C6orf62 HOMER3 ANXA1 CUL7 PLIN3 GPR180 GPRASP3 GGA3 TM2D2 TUBA1A RAP2C NME1-NME2 SYNPO FAM124B CLDN4 NUP210 CYP1B1 C11orf98 EXOC6 UHMK1 SDC4 CLIC3 CCDC68 CDC25C CSNK2A2 SMURF2 FEZ2 SGSM2 CDC50A BLCAP TMED8 KDR RPL32 FGF12 MMS19 SMC6 AKAP17A NOVA1 RALB PAM RPL39 MPV17L2 XRCC1 SPIN4 CAT VPS37A FRAT2 NCAPG2 COPS2 PXN RPS6KA2 XRCC4 ZNF263 AMOTL2 GRB14 ZMYM3 TMEM47 CAVIN1 IRF6 SLC47A1 ANTXR2 ARMCX1 TLR4 CADM4 TNIK ZYX FAN1 SEPTIN8 AMMECR1 JAG2 RNF146 FAM107B EEF1B2 CCNE1 OAZ1 PDLIM4 MIA3 VPS50 TMEM38B FAM110A HEY2 MELTF CENPU SCAMP4 CSF1 GLB1L2 HINT1 SERINC3 ZNF362 FMNL3 GNL2 PLPP3 TMEM18 TET2 HMGA1 MAGT1 ACLY FAM43A TTLL12 DDX23 TRIM22 ZFAT HNRNPUL1 SLC25A40 NR3C1 FLI1 OCLN GOLIM4 MAGED2 TMEM260 MTX2 MCTP1 SMTN SLC39A9 LZTR1 CDC42EP2 MAT2B PKIB TUT7 REXO2 DDIAS EVA1C DDAH2 TRIOBP MGAT2 DUSP18 CDK5 GASK1B ABCD1 TP53INP1 MAP3K11 RNF31 ZNF555 FBN1 CCL2 NUDT15 SYF2 UBA5 BIVM CRABP2 LMO2 RAB23 MED23 MDK CAND1 HYAL2 HNRNPLL SRGN VCL

Column: 42003_2022_4169_MOESM5_ESM.xlsx-Sheet1-HPAEC_UNIQUE_in_disease_signature_not_in_BMPR2
Caption: 3a and Supplementary Fig. 10a. ~80% of the observed changes could be attributed to BMPR**2**  Supplementary Data 2
Genes (217): APC2 TMEM185A PTPRE CLUH CAMK2G ABTB3 ZNF217 PNN CEP85 UQCR11 ATG9B CFAP410 THOC6 ATP6V1H KPNA6 MFSD11 HDDC2 IQGAP1 PSPH GTF2IRD2B TNS2 PLEKHO1 SHOX2 CYB5D1 AMACR SOWAHC U2AF2 PARN FBXO38 BSCL2 LIME1 HBA1 CHD9 TMEM68 NUP85 STEAP3 ASB1 PPIL6 POLDIP3 STIMATE FBXO10 PTPRS YPEL2 CEL C19orf44 TRAPPC12 SLC25A53 SMARCD1 OPN3 PLXND1 ANO8 HBG2 ZNF605 MND1 PARP1 FMC1-LUC7L2 THADA C11orf71 GRAP LRFN3 CLCN2 HNRNPM ADAM23 TASOR CLMB ZNF101 ATN1 NUP98 TSHZ3 MLF1 IARS1 ADAMTS4 CPSF7 LDB2 DDX11 CEBPB AKAP7 SPRING1 IVD TANGO2 C1orf74 ZNF737 MAP3K5 BRI3BP SMIM14 PNPO MYCBP2 ZNF528 POLQ TNFAIP2 RPP25L CARS1 NUDCD3 PAFAH2 KCNK3 RNF19A ZNF443 DNAJC19 C1R TTLL4 SEMA4G PAWR LRRK1 TENT4A WDR6 PDK3 SHC3 ELFN2 SUCLA2 GPC2 SLC44A1 SENP1 PLK4 WSB1 BTN3A1 IFI27L1 CYP46A1 HMGN4 ICAM3 PPP1R37 DHODH EGR1 ZNF197 GID8 ANKRD36 NLRP2 FYRD1 METTL14 GTF2H2C VSIR HBB KIF15 PRKRIP1 RNF141 TOM1 CLOCK GMFB NAA40 USP47 DNAJB11 UBR3 ANKRD13D ZFHX3 FST AP1G1 NRBP2 IDH3B P4HA2 FASTKD1 TNFAIP3 CEP290 UBFD1 STK11 TMEM54 SSBP3 PRKCD EIF3CL KIAA1586 UMAD1 SPIDR OXSR1 CHD5 ZNF251 RTN1 SYN2 ARHGDIG EDA ACTR6 AKR1C1 CFP NFKBIE KRCC1 FAM217B SLC18B1 TATDN3 SECISBP2 HOXB7 LYSMD2 GTF3C1 P3H4 TMEM182 TRIM73 TNFSF14 SMARCD2 HES2 TERF2 PEX19 GAS2L1 FAM193B RAD18 ZNF331 MATCAP2 PCF11 CPNE7 ZNF616 FGF5 BRD4 POU5F1 KCNH4 POU2F1 GNAO1 ZNF608 SIRT5 AHCYL2 RGS14 TNPO3 ZNF584 HDAC4 GBP3 MVD ZNF561 CCDC61 CTSV ZNF382 CDKN1B DYNC2I1 ZNF550

Column: 42003_2022_4169_MOESM5_ESM.xlsx-Sheet1-HPASMCs_unique_in_double_hit_but_not_in_BMPR2
Caption: 3a and Supplementary Fig. 10a. ~80% of the observed changes could be attributed to BMPR**2**  Supplementary Data 2
Genes (601): STATH GAR1 MAOA LMNB2 MLLT3 TIMM23 COMT COPS3 PTGER3 CYP27A1 PPP1R3G CACNB1 SERPINB2 SCARB1 KPNA2 SAP30 ABCF3 AGBL3 IRF2BP2 FAM227B ADAMTS12 ZNF668 KCNAB2 CTDSPL2 CHSY3 NOL6 TMEM233 EEF1AKMT4 ZNF285 ANO3 TCAIM ERO1A ATR GPX3 KCNMA1 HSPA1B SMIM29 ATP6V0D2 STRAP ZNF292 MKNK2 ERF TAF13 LRRC75B C1orf122 TGFB3 CD46 MTOR PTBP1 ATAD3A NDNF TAPBP MMP1 CASKIN2 POLD4 CEP290 FUBP3 KMT2E SLC16A14 SF3B1 WWTR1 MECP2 CCZ1B U2AF2 DACT3 SCARA3 NOP56 RSPO3 SRPRB INKA2 AIMP2 MARVELD1 TBXA2R PRCC SULF2 RPS28 NDRG1 ATP11C RHOJ RAB32 DBI BST1 CTPS1 ZBTB37 ERMP1 CACNA1A SLC7A1 SPNS1 PPP1R13B MBD2 GRB14 C19orf47 H2AC19 GABBR2 SPON2 EBF1 HCFC1R1 CD68 MNMIP1 EIF4EBP3 KLHDC3 SNCA CACNG8 INTS7 EPB41L1 PSAT1 ACE EREG PYGB KRT19 PNPT1 SRA1 SPOUT1 ZNF821 RASSF4 PCDH9 BTBD8 PRP4K ZNF385A FBXO33 FARSA SLC35A2 SCRG1 XYLT1 PSG4 LEPR ABCA3 RNF126 PDXDC1 ABCC2 PDCD11 EIF4A2 TPP1 PIGV R3HDM4 CSF2 STX2 DNAJB11 PHF12 KDM4B COX11 DCC RBMS1 SLC25A12 MT2A TACC2 DIS3L ARHGAP18 DNER CLDN14 SEC63 ANKRD37 EHD1 PLCB1 COL1A1 ARLN COPG1 RBM3 EMP1 MAMLD1 KRT18 RRP15 WDR18 IL36B CA12 TSLIG3A CLSTN3 HPS3 COL1A2 ADGRG1 ASPN GLYR1 MTIF3 HEXIM1 ZNF277 ISYNA1 PLXNA2 ENO2 VMA12 ZMYND19 SH3RF1 SMARCD1 OAF YKT6 KCNK1 SLC38A12 TRIM69 FEN1 PECR PLEKHM3 TGM2 HES1 DARS1 PLAAT3 DKK3 ALDH6A1 TSSC4 MBOAT2 RSPH3 TNFSF12 WDR20 GAL3ST4 RIOX2 POU2F2 LCORL TRAPPC10 ANKRD12 RAB3D PDK1 C1orf50 AMOT CCDC127 PARP14 SLC52A2 QPCT DHX30 FXYD6 H2AZ1 TFRC CXCL1 LAMP3 CMKLR2 TOP1 S1PR1 GPR146 KCNJ2 PCYOX1 ARHGAP23 POU6F1 DUSP2 OPTN KLF7 HSPA6 DTL MAT2A NPLOC4 RNASEH1 IL21R HSD17B10 ALDOC FRMD8 NECTIN1 ZNF703 ROBO4 BECN1 TCEAL1 EPOR IL36RN SULT1C2 DNAJC9 SLC7A5 BID TBCC RECQL5 COXFA4L3 SMN2 KIF20B PDK3 PLA2G15 PLCD1 RHOC CLK1 IRAK3 EBP CFAP298 ATP13A2 OGFOD1 LUC7L SAMD14 TET3 MOK CRTC3 EIF5A SLC43A3 KDM3A MFSD2A MANBA AOX1 STARD7 ARL10 HEXIM2 CHD1 FBXO32 IL1A RELB QSOX1 IFRD2 CDCP1 ZNF395 GATA2 OGFRL1 CNNM2 PELI3 PLIN2 ADSS1 EIF6 PATJ FYCO1 PDE4C FBXW4 RAB8B NADK FGF16 MFAP4 PNP RIN2 P3H1 KDM4C GBP2 NMT2 MXRA5 TNS3 CBX7 STEAP2 LTBP2 ZNF658 MAP2 TM2D2 SNX4 GRIN3B SUPV3L1 ARC HBB SGCG SLC36A1 MPP2 DHX9 MMRN2 NOP2 SOX12 NAMPT EIF2B5 MICA CDC14B ANKRD10 STIL PRPF31 CSRNP1 GLMP UBE2E2 ZNF780B DDX39A NUDT3 NCDN EGLN1 SH3GL1 PMPCA EPC1 GSTM2 GAB2 B3GALT4 OPLAH DDX5 BAZ1A BCLAF1 SMIM10L2A RRAGD THEMIS2 HK2 ZNF316 ZNF471 IFFO2 WASF2 GBE1 FTSJ3 EME2 CRISPLD2 PPP1R3C RASA4 SEMA7A BOP1 NARF AK4 PER1 ARMH4 CSPG4 ENY2 MYBBP1A DDX1 TMEM109 CAPG COMMD5 ADORA2A HSD17B14 SRP19 CENPL SPATA7 SHC2 DDAH2 HIF1AN RAB13 ZNF737 ITGA3 CCNG1 NUP35 BDKRB1 ADPRH LENG9 NACAD PITHD1 ORAI3 NPTX1 KLF5 DKC1 MPC1 CEP350 COL8A2 FARSB AFF2 DBP CCNG2 DPY19L3 ABHD11 CLUH STXBP1 SFPQ NSUN2 CPLANE1 SLC71A2 SLC20A1 BLCAP PAQR8 BMS1 SMG6 LRRC8A VAC14 NMB PLAU SEPTIN5 NUP88 XPNPEP2 BAMBI SLC25A42 TIMCC ST6GAL1 HSD17B7 ZNF530 EVA1A POLE LRPAP1 KBTBD8 SYNGR3 GM2A MAK16 PET100 PMM2 GABBR1 EMG1 ADAMTS18 ITPA RHBDF1 DDR1 SLC22A23 PFKFB4 MSX1 ZNF420 XPO5 ZNF581 ITPR3 ACTMAP ITGA11 ALG14 STBD1 INPP5A ERG28 EBNA1BP2 ALYREF SPAG4 TM7SF2 C12orf76 MTFP1 RASA3 UTP18 NKX3-1 PAM EGR1 STMN3 ENTPD7 TFDP1 TNFSF9 UACA MIDN ICE2 WDR46 AGBL5 MACO1 SLC25A1 MECR ARRDC3 PTGIS CA13 LRP11 C3 HSPA1A PSPC1 LRRC59 PLEKHO1 MAFB CLEC2D TRIM26 TAPT1 GNPAT TSPAN9 AKIRIN1 FGF11 IFIT3 PGM1 PITRM1 IFIH1 H2BC5 SLC1A5 HBA2 LETM1 GINS4 NAGK SEC23IP DDX21 RGS4 BAK1 LUZP2 SGMS1 PHF1 H1-0 SLC39A7 RBPMS GPI ZNF396 IL13RA2 MTA2 EFNA3 H2BC4 SRD5A3 INSYN2A DDIT4 MOXD1 H6PD PNRC2 DMKN KCTD5 SH3BP5L SV2A HBEGF DUSP14 VEGFB LAMC1 SAT2 AHNAK2 CLIP3 SRSF2 BNIP3L NOL3 DUS3L ALPK2 PPIF CHMP7 SLC25A23 RHBDF2 SLC38A7 SGPP1 ABHD17B TMEM132B SRSF8 ETV5 FNIP2 POFUT4 CHCHD7 BCKDHA MAX SLC7A11 MNT SCN1B ACVR2B SAR1A ASNS KIFC2 H2AC6 EPHB1 LYRM1 PSME4 ZNF525 PHGDH METTL22 TENM3 AKAP8 STARD4 MXI1 WDR31 TIMM50 SSPN PTK7 GAB1 DLG4 ZNF740 ITPR1 GLS DUS4L-BCAP29 GTF2IRD2 SPRY4 TIGAR PRELID1 CCDC30
